Paper: PMC8220815
Source: Rummagene, which extracts columns of genes from supplementary tables. Genes are given as human symbols even where the study used another organism, and not in the table's order.

Column: Table_1.DOCX-0-Gene
Caption: were designed with Primer Express v3.0 software (Thermo Fisher Scientific) and synthesized by Sigma-Aldrich (**Supplementary Table 1**)  Click here for additional data file
Genes (7): UGCG SPHK1 CERK EMG1 IGF1 SGMS1 RPL13
